Gene lists read by software from the paper's tables and supplementary files (Rummagene). Names were converted to human gene symbols, whatever the organism studied; row order is not kept.

Genes (5): COG7 COG8 HIRA PEMT RRAS2
Column: v1.xml-Table_2-Human_Homolog

Paper: PMC6521697
